Paper: PMC10005930
Source: Rummagene, which extracts columns of genes from supplementary tables. Genes are given as human symbols even where the study used another organism, and not in the table's order.

Column: 41409_2022_Article_1883.nxml--Molecular_diagnosis; 41409_2022_1883_MOESM1_ESM.docx-0-Molecular_diagnosis
Caption: cases of primary GF and graft rejection were registered as described previously [9]. From 20**1**  Characteristics of patients and HSCTstypeCD40LCYBBXIAPELANECID undefinedSTAT1 LOFWASIL2RGRMRPHLH undefinedUNC13DRAG1NBNCTLA4LIG4KRASCXCR4ATMSCN undefinedPSTPIP1SBDSGATA2
Genes (17): ATM CD40LG CTLA4 CXCR4 CYBB ELANE GATA2 IL2RG KRAS LIG4 NBN PSTPIP1 RAG1 SBDS UNC13D WAS XIAP
